Paper: PMC5112488
Gene lists read by software from the paper's tables and supplementary files (Rummagene). Names were converted to human gene symbols, whatever the organism studied; row order is not kept.

Column: PHY2-4-e12944.nxml--C3A
Caption: Expression levels of four hepatic function markers (albumin, HNF4A, transthyretin, and alpha‐**1**)  The impact of DMSO to modulate gene expression as measured by qPCR in human hepatoma C3A cellsAlbuminα1‐AntitrypsinTransthyretinHNF4AAFPFASACC1ACC2SCDDGAT1DGAT2PEPCKG6PC
Genes (8): AFP, DGAT1, DGAT2, FAS, G6PC1, HNF4A, PCK2, SCD
